Source: Rummagene, which extracts columns of genes from supplementary tables. Genes are given as human symbols even where the study used another organism, and not in the table's order.

Genes (9): CTNNB1 PIK3CA KRAS TP53 JAK2 CCN4 GNB1 BRAF APC
Column: mi-04-03-00149.nxml-Table_IV-Genes

Paper: PMC11019464
